Paper: PMC13761105
Gene lists read by software from the paper's tables and supplementary files (Rummagene). Names were converted to human gene symbols, whatever the organism studied; row order is not kept.

Column: v1.xml-Table_2-Gene
Genes (10): GAPDH BAIAP3 DNAH10 PARPBP CSF3R BTLA TMPRSS6 HAMP NOTUM CALCA
